Paper: PMC9817883
Gene lists read by software from the paper's tables and supplementary files (Rummagene). Names were converted to human gene symbols, whatever the organism studied; row order is not kept.

Column: cancers-15-00043.nxml--BRCA-Expanded_Panel
Genes (5): ATM, BRCA1, BRCA2, RAD51D, TP53
